Source: Rummagene, which extracts columns of genes from supplementary tables. Genes are given as human symbols even where the study used another organism, and not in the table's order.

Genes (19): KRT1, KRT10, KRT12, KRT13, KRT14, KRT15, KRT16, KRT17, KRT18, KRT19, KRT2, KRT20, KRT3, KRT4, KRT5, KRT6A, KRT7, KRT8, KRT9
Column: pone.0205297.s001.xlsx-cytokelatin-Unnamed_0
Caption: keratins was diminished more in IHOSE-0160-SV40 cells than in the other IHOSE cell lines (**S1 Table**)  Cytokeratin expression in RNA sequencing data.(XLSX)  Click here for additional data file

Genes (275): ABCB1, ACBD6, ACOXL, ACP5, ACTC1, ACTG2, ADAMTS2, ADAT3, ADGRF1, AFG3L2, AGAP3, ALOX5AP, ANAPC7, ANKRD35, ANKRD53, APOD, APTX, ARHGAP31, ARL6, ARL9, ATOH8, AWAT1, AWAT2, B4GALT7, BCHE, BCL9L, BDKRB1, BDKRB2, BMP5, BNC1, C1R, C3AR1, C5orf46, CADM3, CARD11, CBFA2T3, CCDC190, CCL7, CCNB1IP1, CD99L2, CDH18, CDH4, CEMP1, CENPS, CENPW, CHPF, CKB, CLDN11, CLPSL2, CNTLN, COL28A1, COMMD1, CORO2B, COX17, CPSF4L, CRABP1, CSF3, CSPG4, CSPG5, CT47A12, CXCL11, CXCL2, CYP26C1, CYTL1, DENND2B, DHRSX, DUT, EDA, EDARADD, EID1, ELF3, ELP5, ENG, ESPN, EVA1C, FAM110B, FAM186B, FAM25A, FAM78A, FAXDC2, FCRLA, FDCSP, FEM1A, FGF5, FGF7, FLT3LG, FOLR2, FOXB1, FOXD3, FOXF1, FOXI3, FRMD4A, FTMT, GDA, GDF5, GEM, GLOD4, GLYATL2, GMPPA, GMPPB, GNA14, GNA15, GPR176, GPX7, GYPC, HES3, HOXA11, HPS1, HSD11B1, HTRA4, HVCN1, HYI, IFFO1, IL23R, IL6, ITGA11, ITGA5, ITGB3BP, IVL, KCNF1, KIRREL3, KRT13, KRT222, KRTAP13-4, KRTAP19-6, KRTAP4-1, KRTDAP, LAMA4, LARP6, LAYN, LDLRAD1, LDOC1, LIMD1, LIMS3, LIMS4, LRFN5, LRP10, LRRC61, LTBP3, LTBR, LYL1, MAP3K7CL, MAPT, MARCHF4, MARCKS, MAST1, MEDAG, MLPH, MMP19, MPRIP, MRPS18B, MT3, MX2, NABP2, NEFM, NFKBIE, NINJ1, NKX2-8, NKX6-1, NOCT, NR2C2AP, NTM, NTRK3, NUDT16L1, OLR1, OR10C1, OR10G9, OR10J1, OR10J5, OR2AT4, OR4A5, OR4D1, OR4K2, OR51F2, OR51V1, OR52B4, OR52N1, OR5D14, OR5K2, OR6C70, PARVB, PCK1, PCP4, PDCD1LG2, PGC, PHACTR1, PHETA2, PI4K2A, PKP1, PMM1, POU2F2, PPIAL4E, PPIAL4F, PPOX, PPT2, PRAME, PRG2, PROC, PRR15L, PRR9, PTGES3L-AARSD1, PTGIR, PTGS1, PXMP2, RAC2, RAD21L1, RAET1G, RELL2, RFC2, RFC5, RFTN1, RGS4, RHEX, RHOJ, RIPOR3, ROBO4, SAE1, SAMD3, SBK2, SECTM1, SERPINB2, SERPINB5, SFT2D1, SFXN4, SGK1, SH3PXD2A, SLC15A3, SLC15A4, SLC17A9, SLC29A2, SLC39A13, SLC48A1, SMIM10, SPMIP9, SPOCD1, STIMATE, SUCNR1, SYNGR2, TAS2R16, TAX1BP3, TBC1D30, TBX1, TENM4, THBS2, THBS4, TMEM223, TMPRSS4, TNFAIP3, TNFAIP6, TNFAIP8, TNFSF18, TP53RK, TPT1, TRIM29, TRIP6, TRPA1, TRPV2, TSLP, TYK2, UBALD2, UBD, UGT1A9, USP17L29, VAT1L, VEGFC, VKORC1L1, VN1R4, VRK1, YIPF2, ZAR1L, ZC2HC1B, ZNF503, ZNF660, ZNHIT3, ZSCAN12
Column: pone.0205297.s002.xlsx-Gene_lists-S2_Table_Gene_lists_and_RNA-seqeuncing_read_counts_in_venn_diagram
Caption: IHOSE and cancer groups, and four DEGs among all three groups (Fig 2B and **S2 Table**)  Gene lists and RNA-sequencing read counts in venn diagram.(XLSX)  Click here for additional data file

Paper: PMC6175519
